Gene lists read by software from the paper's tables and supplementary files (Rummagene). Names were converted to human gene symbols, whatever the organism studied; row order is not kept.

Genes (230): ABL1 ACTA2 ACTG2 ADAM12 ADAM19 ALKBH2 ALKBH3 ANAPC1 ANAPC10 ANAPC11 ANAPC13 ANAPC2 ANAPC4 ANAPC5 ANAPC7 APEX1 APEX2 APLF ATM ATR ATRIP B2M BLM BRCA1 BRCA2 BRIP1 BUB1 BUB1B BUB3 CCN2 CCNA1 CCNA2 CCNB1 CCNB2 CCNB3 CCND1 CCNH CD274 CD8A CDH1 CDH5 CDK7 CETN2 CHAF1A CHEK1 CHEK2 CLDN3 CLDN4 CLDN7 CLK2 CNN1 COL4A1 CTLA4 CTPS1 CXCL10 CXCL9 DCLRE1C DDB1 DDB2 DUT EME1 EME2 ENDOV ERCC1 ERCC2 ERCC3 ERCC4 ERCC5 ERCC6 ERCC8 FAAP100 FAAP24 FAN1 FANCA FANCB FANCC FANCD2 FANCE FANCF FANCG FANCI FANCL FANCM FGFR3 FSTL3 GTF2H1 GTF2H2 GTF2H3 GTF2H4 GTF2H5 GZMA GZMB H2AC11 H2AC13 H2AX H2BC13 H2BC18 HAVCR2 HES1 HLA-A HLA-B HLA-C HLTF HSPB1 HUS1 IFNG IGFBP3 LAG3 LIG1 LIG3 LIG4 MBD4 MDC1 MGMT MLH1 MLH3 MMS19 MNAT1 MPG MSH2 MSH3 MSH4 MSH5 MSH6 MUS81 MUTYH NEIL1 NEIL2 NEIL3 NHEJ1 NTHL1 NUDT1 OGG1 PALB2 PARP1 PARP2 PARP3 PCNA PDCD1 PDCD1LG2 PER1 PMS1 PMS2 PNKP POLB POLD1 POLE POLG POLH POLI POLK POLL POLM POLN POLQ PRF1 PRKDC PXDC1 RAD1 RAD17 RAD18 RAD23A RAD23B RAD51 RAD51C RAD9A RECQL4 RECQL5 REV1 REV3L RFLNB RIF1 RMI1 RMI2 RNF168 RNF4 RNF8 RPA1 RPA2 RPA3 RPA4 RRM2B SEMA7A SETMAR SH3PXD2A SHPRH SLX4 SMUG1 SOX17 SOX18 TAGLN TAP1 TAP2 TBX21 TDP1 TDP2 TEK TELO2 TGFBI TIGIT TNS1 TOP3A TOP3B TOPBP1 TP53 TP63 TPM1 TREX1 TWIST1 UBE2A UBE2B UBE2N UBE2T UBE2V2 UNG USP1 UVSSA VIM WDR48 WNT7B WRN XAB2 XPA XPC XRCC1 XRCC4 XRCC5 XRCC6 ZEB1 ZEB2
Column: DataSheet_1.docx-3-Genes
Caption: from all patients or their relatives. The details of HCC patients are listed in **Table S1**  Click here for additional data file

Genes (198): ATM AXL BLM BRCA2 CCND1 CCND2 CCND3 CCNE1 CCNE2 CCNH CDC14A CDC14B CDC16 CDC20 CDC23 CDC25A CDC25B CDC25C CDC26 CDC27 CDC45 CDC6 CDC7 CDK1 CDK2 CDK4 CDK6 CDK7 CDKN1A CDKN1B CDKN1C CDKN2A CDKN2B CDKN2C CDKN2D CETN2 CHEK1 CHEK2 CREBBP CUL1 CUL4A CUL4B DBF4 DDB1 DDB2 DNA2 E2F1 E2F2 E2F3 E2F4 E2F5 EFNB3 EME1 EP300 ERCC1 ERCC2 ERCC3 ERCC4 ERCC5 ERCC6 ERCC8 ESPL1 EXO1 FAP FBXW7 FEN1 FOXF1 FZR1 GADD45A GADD45B GADD45G GATA6 GSK3B GTF2H1 GTF2H2 GTF2H3 GTF2H4 GTF2H5 HDAC1 HDAC2 LIG1 LOXL2 MAD1L1 MAD2L1 MAD2L2 MCM2 MCM3 MCM4 MCM5 MCM6 MCM7 MDM2 MLH1 MLH3 MNAT1 MRE11 MSH2 MSH3 MSH6 MUS81 MYC NBN ORC1 ORC2 ORC3 ORC4 ORC5 ORC6 PCNA PKMYT1 PLK1 PMS2 POLA1 POLA2 POLD1 POLD2 POLD3 POLD4 POLE POLE2 POLE3 POLE4 PRIM1 PRIM2 PRKDC PTTG1 PTTG2 RAD21 RAD23A RAD23B RAD50 RAD51 RAD51B RAD51C RAD51D RAD52 RAD54B RAD54L RB1 RBL1 RBL2 RBX1 RFC1 RFC2 RFC3 RFC4 RFC5 RNASEH1 RNASEH2A RNASEH2B RNASEH2C ROR2 RPA1 RPA2 RPA3 RPA4 SFN SKP1 SKP2 SMAD2 SMAD3 SMAD4 SMC1A SMC1B SMC3 SOX9 SSBP1 STAG1 STAG2 TAGLN TCF12 TFDP1 TFDP2 TGFB1 TGFB2 TGFB3 TOP3A TOP3B TP53 TTK TWIST1 TWIST2 VEGFA WEE1 WNT5A XPA XPC XRCC2 XRCC3 YWHAB YWHAE YWHAG YWHAH YWHAQ YWHAZ ZBTB17 ZEB1 ZEB2
Column: DataSheet_1.docx-3-Genes_1
Caption: from all patients or their relatives. The details of HCC patients are listed in **Table S1**  Click here for additional data file

Genes (151): ABCB4 ABCG2 ABHD2 ABT1 ACACB ADGRE1 APBA2 APOE APOL3 BACH2 BCL11A BLK BLNK BLVRB CAMLG CAT CCL1 CCL13 CCL17 CCL22 CCR3 CCR9 CD101 CD163 CD19 CD1A CD1B CD1C CD1E CD209 CD72 CD8A CDKN2AIP CH25H CLC CLEC10A COCH CR2 CSF1R CTNS CTSK CTSW CYSLTR2 DCSTAMP DNAJB1 DTNB DUSP2 EBI3 EMP1 F13A1 FABP4 FCRL2 FDX1 FLT3LG FZD2 GADD45A GALC GLDC GNG7 GNLY GSTT1 GUCA1A GZMA GZMH GZMM H1-2 HAUS3 HES1 HLA-DOB HRH4 HS3ST2 HSD11B1 IDO1 IL5RA KAT6A KBTBD11 KCNH2 KLF9 KLRB1 KLRD1 KLRF1 LAMP3 LEPROTL1 LIME1 LMAN2L MEF2C MICAL3 MMP12 MS4A1 MS4A6A MYO15B NKG7 NPR1 NUDT9 OAS3 OSBPL10 PDXK PF4 PNOC PPARG PPFIBP2 PPP1R2 PREP PRF1 PRR5 PTGDR2 QRSL1 RAI14 RAP1GAP RBM3 RCOR3 RNASE2 RORA RRP12 RUNX3 SCARB2 SCN3A SF1 SIAH1 SIGIRR SIK1 SLC15A2 SLC16A7 SLC7A8 SMPD3 SPIB SRSF7 SYNJ1 SYT17 TACSTD2 TBCC TCL1A TGIF1 THBS1 THBS4 THUMPD1 TIPARP TKTL1 TLE5 TMC6 TMEM259 TNFRSF17 TRMO TSC22D3 VAMP2 VASH1 ZBTB16 ZFP36L2 ZNF22 ZNF609 ZNF91
Column: DataSheet_1.docx-4-Gene_Symbol
Caption: from all patients or their relatives. The details of HCC patients are listed in **Table S1**  Click here for additional data file

Genes (147): ABCC4 ADARB1 ADCYAP1 ALDH1B1 ALPL ANOS1 APBB2 ATG7 BCAT1 BCL2 BST1 CALB2 CCL7 CD163 CD2 CD28 CD3D CD3E CD3G CD84 CD93 CD96 CDC5L CEACAM3 CEACAM8 CHI3L1 CHIT1 CLEC5A CMA1 COL8A2 COLEC12 CPA3 CPPED1 CRISPLD2 CSF3R CTSG CXCL5 CXCR1 CXCR2 CYBB CYP4F3 DNASE2B DUSP4 DYSF ELANE FCAR FCGR3B FGF18 FN1 FOXJ1 FPR1 FPR2 FUT5 FZR1 G0S2 GATA2 GM2A GNAS GPC4 GTF3C1 GZMB HDC HPGD HPGDS HPSE IGFBP5 IL21R IL3RA ITM2A KANK2 KCNJ15 KIR2DL3 KIR2DS2 KIR2DS4 KIR2DS5 KIR3DL1 KIR3DL3 KIR3DS1 KIT LCK LDB3 LILRB2 LPCAT4 MADD MAOB MAPRE3 MARCO MCM3AP ME1 MGAM MLPH MME MPO MPPED1 MRC2 MS4A2 MS4A4A MSR1 MUC3B NCALD NCOR2 NCR1 NR0B1 PCOLCE2 PDLIM4 PLA2G6 PMEPA1 PPM1H PRG2 PRKCQ PRX PSMD4 PTGDS PTGS1 RRAD S100A12 S1PR5 SCG2 SCG5 SGMS1 SH2D1A SIGLEC5 SIGLEC6 SKAP1 SLC18A2 SLC22A4 SLC24A3 SLC25A37 SLC30A5 SULT1C2 TAL1 TBXA2R TCTN2 TECPR2 TINAGL1 TNFRSF10C TPSAB1 TPSB2 TRAPPC9 TRPV6 TTC38 VWA5A XCL1 YME1L1 ZNF205 ZNF528 ZNF747
Column: DataSheet_1.docx-4-Gene_Symbol_1
Caption: from all patients or their relatives. The details of HCC patients are listed in **Table S1**  Click here for additional data file

Genes (154): ADCY1 AHI1 AKT3 ANK1 ANP32B APBB2 APOD AQP3 ASF1A ATF2 ATM ATP9A B3GAT1 BATF BCL11B BIRC5 BORA BST2 BTG3 CASP8 CCL4 CCR2 CD160 CD28 CD38 CD6 CD70 CDC14A CDC25C CDC7 CDK5R1 CENPF CEP68 CHGB CHI3L2 CREBZF CSF2 CTLA4 CXCL13 CXCR5 CXCR6 CYLD DDX17 DDX50 DGKI DHFR DOCK9 DOK5 DPP4 DUSP5 EGFL6 ELAPOR1 EVI5 EZR FAM111A FEZ1 FLI1 FOXP3 FRYL FYB1 GATA3 GDPD5 GOLGA8A GSTA4 H4C11 HBEGF HELLS HEY1 HNRNPH1 ICA1 ICOS IFNG IFT38 IL12RB2 IL17A IL17RA IL22 IL26 ITM2A KCNK5 KLF12 KMT2A LAIR2 LDLRAD4 LIMA1 LRBA LRP8 LRRN3 LTA LTK MAF MAGEH1 MAP3K1 MB MEFV MICAL2 MRTFB MYO6 MYO7A NAP1L4 NEFL NEIL3 NFATC3 NFATC4 NMT2 NUP107 PASK PCM1 PCNX1 PDCD1 PHC3 PHEX PHF10 PMCH POMT1 PPP2R5C PTGIS PTPN13 PVALB REPS1 RORC RPA1 SEC24C SGCB SH3TC1 SIRPG SLC25A12 SLC39A14 SLC7A10 SLC7A6 SMAD1 SMAD2 SNRPD1 SPDYE2 SRSF10 ST8SIA1 STK39 STX16 SYNGR3 TBC1D5 TBCD THADA TIMM8A TOX TRA TRAF3IP3 TRAT1 TSHR TXK UBE2L3 USP9Y WDHD1 ZBTB32 ZNF764
Column: DataSheet_1.docx-4-Gene_Symbol_2
Caption: from all patients or their relatives. The details of HCC patients are listed in **Table S1**  Click here for additional data file

Genes (325): ABAT ABTB1 ACADM ACTG1 ACTR3 ADAMTS3 ADGRE1 ADGRE3 AHCYL1 AIF1 AKR7A3 AKT3 ALDH1A2 ALDH3A2 ALDH9A1 ALOX15 AMPD2 AMT ANXA5 APOBEC3A ARHGAP15 ARL1 ASGR1 ASGR2 ATIC ATP5F1A ATP6V1B2 AXL BASP1 BCL11B BCL2 BST2 BTN2A2 BTNL8 C1orf162 C5AR2 C5orf15 CAPZA1 CASP5 CBX6 CCDC88A CCL1 CCL14 CCL23 CCL26 CCR2 CD101 CD109 CD14 CD1D CD2 CD300LB CD300LF CD4 CD86 CDA CDC5L CDH2 CDH3 CDHR1 CFL1 CFP CHST15 CLEC1A CLEC4C CLIC2 CLTB CMA1 CNPY3 CNPY4 CNR1 CNR2 COX7A2L CPA3 CPM CREB1 CREB3L4 CREB5 CRTAM CRTC2 CRTC3 CRYBB1 CSF1 CSF2 CSF2RA CSF3R CSNK2A2 CSTA CSTB CTBS CTPS1 CTSD CTSG CTSZ CXCL1 CXCR1 CXCR2 CXCR4 CYP27A1 CYP27B1 CYRIA CYTH1 DAB2 DACH1 DAPK2 DAXX DAZAP2 DCAF12 DDX17 DDX55 DEPDC5 DGKH DLL4 DPYD DYNLL1 DYRK2 EGR3 EIF1 EIF3M EIF4A1 ELMOD3 EMP3 ENG ENTPD5 ERBB3 F11R FASLG FCAR FCGR1A FCGR2A FCGR2B FCGR3A FCN1 FERMT3 FES FFAR2 FGF18 FN1 FOSB FOSL1 FPR1 FPR2 FRAT2 FRMD4A FST FSTL1 FTL FUCA1 FUT4 FUT5 FZD2 FZR1 GABARAP GASK1B GATA2 GBP3 GIPR GLS2 GMPR GPR137B GPR183 GPR27 GPR65 GPRC5C GPSM3 GPX1 GRB2 GRIN1 HAL HDC HDGFL2 HEY1 HIGD1A HIVEP2 HK3 HLA-DQA2 HLA-E HNMT HOXA1 HRH1 HS2ST1 HS3ST1 HSPA4 HSPA6 HSPB6 ICAM2 IDH3A IGF1 IGFBP5 IGSF6 IKZF1 IL18BP IL21R IL32 IL3RA IL4R IL5RA INKA2 INPP5F IRAG2 ISM2 ITGA2B ITGA9 ITGAL ITGAM ITIH2 KANK2 KDM4C KIR2DL1 KIR2DL3 KIR2DS1 KIR2DS2 KIR2DS4 KIR2DS5 KIR3DL1 KIR3DL2 KIRREL3 KLHL21 KLRC1 KLRG1 KRT23 KRT86 LAMP2 LDB3 LILRA5 LILRB5 LST1 MAGED1 MAK MARCKSL1 MBP METTL21A MGAM MICB MLST8 MMP15 MMP25 MS4A2 MSRB1 MYL6B NAA16 NCR1 NFATC2IP NME8 NOTCH3 NPL NR4A3 NUCB2 OFD1 OGT P2RY14 PARVG PDE6C PDIA4 PDPN PHRF1 PILRA PKD2L2 PLAU PNPLA6 PORCN PQBP1 PROK2 PSAP PSMC4 PTGER2 PTGES2 PTGS2 RAB1A RAB38 RALB RDX RETNLB RHOA RNASE2 RNASE3 RNF141 RPL37A RRAGD RRP12 S100A12 S100A4 S100A8 S100A9 SDCBP SEC14L1 SERTAD2 SIGLEC5 SIGLEC8 SIRPA SLA SLAMF9 SLC15A3 SLC18A2 SLC25A37 SLC6A4 SLC7A7 SMCO4 SPP1 ST3GAL6 STEAP4 TACSTD2 TEX264 THBD TMBIM6 TMED2 TNFAIP2 TNFRSF10C TNFSF14 TOGARAM2 TREM1 TREM2 TREML1 TREML4 TSLP UBASH3A UBD UPK3A UPP1 VCAM1 VNN1 VNN2 WNT5B XPO6 YBX2
Column: DataSheet_1.docx-5-Gene_Symbol
Caption: from all patients or their relatives. The details of HCC patients are listed in **Table S1**  Click here for additional data file

Genes (16): ACSL4 ALOX15 COQ10A COQ10B FDFT1 GPX4 HMGCR LPCAT3 NCOA4 NFE2L2 NOX1 NOX3 NOX4 NOX5 SLC3A2 SLC7A11
Column: DataSheet_1.docx-6-Symbol
Caption: from all patients or their relatives. The details of HCC patients are listed in **Table S1**  Click here for additional data file

Genes (24): ADD3 ADH4 AK9 AMDHD1 ATAD3A BCL9L BICC1 CLGN CREBRF CYP4V2 GALNT13 INHBE IRS2 ITGA1 KANK4 L3MBTL4 LEPR LOXL4 NR3C2 PPM1L SLCO4C1 SORBS2 TNFSF4 ZC3H6
Column: DataSheet_1.docx-7-DEGs
Caption: from all patients or their relatives. The details of HCC patients are listed in **Table S1**  Click here for additional data file

Genes (23): ACSL4 ACSM3 AGA ARHGEF35 CDC7 CPEB4 CPTP FAM20A FGL1 FRK GCKR LRP2BP MT1A MT1M MYOM1 PPARGC1A RASD1 RORA RUNDC3B SEPSECS SIX4 SYNE2 TUBE1
Column: DataSheet_1.docx-7-DEGs_1
Caption: from all patients or their relatives. The details of HCC patients are listed in **Table S1**  Click here for additional data file

Genes (22): ALYREF ASIC1 BCAS4 C1orf116 CCDC8 CHAF1B CHST14 DAG1 ENDOD1 FAM43B FOXJ1 FSCN1 P3H3 PAX8 PHYHD1 SLC37A2 SLC61A1 SNRNP25 USP2 VWA1 ZNF114 ZNF584
Column: DataSheet_1.docx-7-DEGs_2
Caption: from all patients or their relatives. The details of HCC patients are listed in **Table S1**  Click here for additional data file

Paper: PMC9585274
